Paper: PMC2483271
Source: Rummagene, which extracts columns of genes from supplementary tables. Genes are given as human symbols even where the study used another organism, and not in the table's order.

Column: 1477-3163-7-1.nxml--Increase_of_gene_expression
Caption: the MAP kinase pathway and eventually contribute to proliferation and dedifferentiation of cancer cells [**2**]  Changes of gene expression in V600E mutated melanoma cell lines compared to wild type melanoma cell lines as revealed by microarray gene expression profilingsymbolSELKLPHN2ADRB2LOC51159EGR2BUB3VEZATINSPINSTSCDC2MT1BPITX2PRKCGFABP5EPHB1EGR1PIGFDYRK3RANBP6C10orf36DHRS8P8SCD4RAB27BZFP36L1SLC2A3THBS1FLJ90440C5orf13MT1FCAMK4DCTEFG1LDB2COL9A3BAIAP1ALDH1A3HSJ001348IRAK1NMNAT2MT1GPRKCA
Genes (36): ALDH1A1 BAALC CFLAR CITED1 CLCN5 CNTN1 COL4A2 CXXC5 DHX29 EHD3 FDFT1 FOXO1 FYN GDF11 GSTM3 ICAM1 LZTS1 MAN1C1 NAE1 OSBPL8 P2RY2 PPP3R1 PSPC1 RAB24 RGS1 RPS6KA3 SLC2A10 SLC5A6 SOCS7 SOD3 SRPRB TMTC1 TUSC3 TUT7 ZFP28 ZNF280B

Column: 1477-3163-7-1.nxml--Unnamed_3
Genes (37): ADGRL2 ADRB2 ALDH1A3 BUB3 CAMK4 COL9A3 DCT DYRK3 EGR1 EGR2 EPHB1 FABP5 GFM1 HSD17B11 IRAK1 LDB2 LY6K MAGI1 MT1B MT1F MT1G NMNAT2 NREP PIGF PITX2 PRKCA PRKCG RAB27B RANBP6 SCD5 SELENOK SLC16A9 SLC2A3 STS THBS1 VEZT ZFP36L1
